Paper: PMC13582782
Source: Rummagene, which extracts columns of genes from supplementary tables. Genes are given as human symbols even where the study used another organism, and not in the table's order.

Column: v1.xml-Table_1-Peptide_ID
Genes (7): ACP6, ACP5, ACP7, ACP4, ACP1, ACP2, ACP3
